Source: Rummagene, which extracts columns of genes from supplementary tables. Genes are given as human symbols even where the study used another organism, and not in the table's order.

Genes (6): BCL2 CD36 DDIT3 DGAT1 NPPB XBP1
Column: v1.xml-TABLE_3-Unnamed_0

Paper: PMC3622223
